Paper: PMC9576777
Source: Rummagene, which extracts columns of genes from supplementary tables. Genes are given as human symbols even where the study used another organism, and not in the table's order.

Column: 41467_2022_33675_MOESM4_ESM.xlsx-Supplementary_Data_1-Unnamed_1
Caption: hundred and eight plasma proteins were tested for causal relationships with stroke outcomes (Fig. **1**)  Supplementary Data 1–16
Genes (353): NCAN, REN, CCL2, PDCD1LG2, BDNF, SPON1, IL5RA, ADAM22, TREML2, FST, IL15RA, SPON2, FLRT2, CNTN5, LDLR, CNTN1, CD244, CEACAM8, CCL23, IL10, IGFBP1, THBD, HAVCR1, MSR1, PECAM1, SORT1, PGLYRP1, CD5, IL7, LTBR, CDCP1, LAIR2, TNFRSF1B, CD40, SERPINE1, ANPEP, TNFRSF10B, KLK6, ULBP2, CRTAM, FGF21, SRC, IKBKG, IL33, LGALS9, SELPLG, AXL, CA5A, SCARA5, CCL3, CCL4, TNFRSF10C, PDGFRA, MANF, GFRA3, MMP9, SMOC2, BMP4, MATN3, NGF, BOC, FABP4, MERTK, SMPD1, TNFSF14, MMP7, ICAM2, TGM2, ACE2, MB, IL1A, MDGA1, AGRP, IL24, NRP2, GPC5, EFNA4, EZR, HSPB1, PCSK9, CCL15, MPO, IL5, FAS, TNFSF10, CX3CL1, HMOX1, VSIG2, ASAH2, AZU1, CD84, NOTCH3, RETN, LAYN, CDH5, NAAA, CDH3, CASP8, MMP3, KYNU, TNFRSF10A, CXCL10, TNFRSF11A, IL1RN, CD93, PDGFB, UNC5C, PVR, CCL28, IL1R1, DECR1, LTA, FGF19, VWF, IL20RA, ITGB2, PGF, IDUA, AGER, JAM2, CCL19, CD40LG, CXCL9, IL16, HGF, CPA1, TSLP, MEPE, KITLG, OLR1, MARCO, MMP1, HAGH, FABP6, ALCAM, CADM3, CXCL8, PARP1, GDF2, CLEC1B, AMBP, BCAN, SFTPD, IL18BP, GZMA, CLEC10A, THY1, IFNG, PRSS8, IL13, CCL24, TNFSF13B, ANGPT1, IL17D, IL18, CDH6, S100A12, DKK4, ADAM23, CXCL5, GLO1, CD200R1, IL17C, DCN, RARRES2, MMP10, EPCAM, PLXNB3, CSF1, CCL8, NTRK3, LGALS3, CST5, SERPINA12, PLXNB1, OSCAR, IL27, CCL11, ADM, SCGB3A2, CD300C, PLAUR, PRSS27, NTRK2, STAMBP, CTSD, CSF3, IL2RB, IL17RA, CHI3L1, F3, RGMA, ROBO2, CSF2RA, STK4, THBS2, CCL25, HBEGF, XCL1, DNER, TIMP4, MMP12, CXCL6, ACVRL1, PLAT, LXN, SLAMF1, EPHB4, CCL20, HSPG2, RGMB, ADA, CD300LF, IL6R, BLMH, EDA2R, PRELP, TMPRSS5, ITGB1BP2, PRTG, GDF15, FRZB, FCGR2B, CD4, GRN, DLK1, SCARF2, GDNF, VEGFA, WFIKKN1, CHIT1, IL4R, LIF, IL10RB, CXCL16, LAT, MME, LIFR, VEGFD, CD38, CTRC, LEP, SIGLEC1, DKK1, SCARB2, CCL22, CTSS, GFRA1, ACP5, SELE, IL33R, IL12A, CSTB, GH1, PI3, NMNAT1, SPP1, TNFRSF1A, IL4, MSTN, TGFA, FLT3LG, EGFR, DDR1, CCL16, BMP6, EIF4EBP1, F11R, TGFB1, F2R, TNFRSF12A, OSM, LGALS8, SIGLEC9, CTSC, CPB1, CD200, CCL17, IL10RA, PTX3, CCL7, TNFRSF11B, TNFRSF21, CPM, FCRL2, SIRT2, CTSL, PDGFA, EPHB6, TFPI, FABP2, TFRC, TNFRSF13B, IL2, RSPO1, NPPB, AXIN1, ADAMTS13, NRTN, TNFRSF9, SPOCK1, HAO1, COL1A1, FGF23, PAPPA, IL36R, IL17A, CD163, TNF, IL18R1, SLAMF7, NTF3, CD6, TNFSF11, TEK, LGALS4, PIGR, IL2RA, CPA2, SIRPA, CASP3, LPL, IL22RA1, TFF3, LRPAP1, MMP2, CCL13, IGFBP2, SELP, SOD2, CXCL11, NBL1, THPO, DRAXIN, NRCAM, TNFSF12, TNFRSF14, PON3, PRTN3, ARTN, PLAU, FGF5, CXCL1, SULT1A1, IGFBP7, TNR, IL20, IL1R2, IL12B, CD274, CTSZ, VWC2, IL6

Column: 41467_2022_33675_MOESM4_ESM.xlsx-Supplementary_Data_2-Unnamed_4
Caption: hundred and eight plasma proteins were tested for causal relationships with stroke outcomes (Fig. **1**)  Supplementary Data 1–16
Genes (53): TFPI, STKLD1, SLC12A5, CHRNB2, ATP8B2, GBGT1, UBAP2L, TDRD10, CD5, ADAMTS13, CENPP, DENND4B, IL6R, KNG1, SLC2A6, KLKB1, ST3GAL6, CD40, ARHGEF3, INTS3, REXO4, ZAN, VSIG2, ZSWIM2, BICD2, HTR3A, CALCRL, MYMK, DCUN1D5, DYNC2H1, F11, NCOA5, MED22, CACFD1, UBE2Q1, ABO, TMEM138, CD6, ATXN2, ZW10, OR5K2, CYP4V2, TMPRSS5, LTAP1, USP28, HTR3B, MS4A10, CDH22, TPM3, SHE, LCE1D, ADAR, KCNN3

Column: 41467_2022_33675_MOESM4_ESM.xlsx-Supplementary_Data_17-Unnamed_1
Caption: hundred and eight plasma proteins were tested for causal relationships with stroke outcomes (Fig. **1**)  Supplementary Data 1–16
Genes (13): ICAM2, MMP12, CD40, GDF2, IL6R, EPHB4, TFPI, SELE, VSIG2, LIFR, BMP6, CD6, TMPRSS5

Column: 41467_2022_33675_MOESM4_ESM.xlsx-Supplementary_Data_17-Unnamed_4
Caption: hundred and eight plasma proteins were tested for causal relationships with stroke outcomes (Fig. **1**)  Supplementary Data 1–16
Genes (14): LIFR, ICAM2, LGALS4, EPHB4, BMP6, SELE, VSIG2, TMPRSS5, CD40, IL6R, GDF2, TFPI, CD6, MMP12
